Source: Rummagene, which extracts columns of genes from supplementary tables. Genes are given as human symbols even where the study used another organism, and not in the table's order.

Genes (9): TRPC1, TRPC3, TRPM2, TRPM7, TRPV1, TRPV2, TRPV4, TRPV5, TRPV6
Column: cells-10-02125.nxml--TRP_Channels
Caption: modulate autophagy, suggesting that diverse TRPC channels could be involved in modulating different functions (**Table 1**)  Calcium channels and their modulation in cellular functionsTRPC1TRPC3TRPV1TRPV2TRPV4TRPV5TRPV6TRPM2TRPM7

Paper: PMC8394685
